Source: Rummagene, which extracts columns of genes from supplementary tables. Genes are given as human symbols even where the study used another organism, and not in the table's order.

Genes (9): BGN, DCN, GAPDH, MMP13, MMP2, MMP3, TIMP1, VEGFA, YAP1
Column: fbioe-12-1327094.nxml-TABLE_1-Gene

Paper: PMC10955762
